Paper: PMC11574687
Gene lists read by software from the paper's tables and supplementary files (Rummagene). Names were converted to human gene symbols, whatever the organism studied; row order is not kept.

Column: Cytojournal-21-34.nxml-Table_1-Gene
Genes (5): L1CAM SOS1 GAPDH PTK2 GRB2
